Paper: PMC10187373
Source: Rummagene, which extracts columns of genes from supplementary tables. Genes are given as human symbols even where the study used another organism, and not in the table's order.

Column: nihpp-rs2777020v1.nxml--Pregnancy_Location_EP_versus_EPL_early_vIUP
Genes (17): ANGPT2, CA3, CCL19, CGA, CHRDL2, DDR1, IL27, LIFR, LYPD3, PAPPA, RIGI, S100A12, SIGLEC6, SPP1, TFPI2, TREML2, TSHB
